Paper: PMC12272997
Gene lists read by software from the paper's tables and supplementary files (Rummagene). Names were converted to human gene symbols, whatever the organism studied; row order is not kept.

Column: 12880_2025_Article_1782.nxml-Table_2-Gene; 12880_2025_Article_1782.nxml-Table_5-Predictive_variable
Genes (7): ARG2 EPHX3 HLA-DQA1 MON1B CPA3 IZUMO4 CCDC80

Column: 12880_2025_1782_MOESM2_ESM.xlsx-Table_S4-Table_S1_The_list_of_Top_features_identified_by_the_MTSCCA_algorithm
Genes (7): ZBTB46 MYO1D ANKRD35 RHOBTB3 METTL9 HLA-DQA1 CACNA2D3
